Paper: PMC4206061
Source: Rummagene, which extracts columns of genes from supplementary tables. Genes are given as human symbols even where the study used another organism, and not in the table's order.

Column: v1.xml-Table_1-Unnamed_3; v1.xml-Table_2-Intensity_Increment_dB
Genes (8): PSMD1, RPS13, RPS17, RPS18, RPS19, RPS21, RPS25, RPS26
